Source: Rummagene, which extracts columns of genes from supplementary tables. Genes are given as human symbols even where the study used another organism, and not in the table's order.

Genes (5): DAPL1, GCG, INS, RBP4, SLC25A53
Column: fgene-12-648898.nxml--Gene1
Caption: the most different gene pairs in six different situations, as shown in Tables 3, **4**  The six gene pairs in Xin data have the largest differences in different situationsHMOX1G6PC2RPL518IAPPSST

Paper: PMC8005607
